Source: Rummagene, which extracts columns of genes from supplementary tables. Genes are given as human symbols even where the study used another organism, and not in the table's order.

Genes (7): CLCC1, ELP3, MYOCD, UBE2H, LMO7, NRIP1, FLNA
Column: ijgm-15-3951.nxml--Gene_Symbol
Caption: 4 down-regulated. Only the annotated DEcircRNAs in the circBase were used for further analysis (**Table 6**)  The Primary Characteristics of the DEcircRNAs of GSE97745NRIP1UBE2H-ELP3AP001347.6MYOCDFLNALMO7CLCC1

Paper: PMC9013255
